Source: Rummagene, which extracts columns of genes from supplementary tables. Genes are given as human symbols even where the study used another organism, and not in the table's order.

Genes (5): C2, C3, C4A, C5, C6
Column: 10194_2020_Article_1077.nxml--Control_cluster
Caption: The individual diagnoses that are present in comorbidity networks are shown in in Table **2**  List of diagnosis clusters from Fig. 2 sorted by their presence in migraine patients (2.5–20% prevalence) and compared to controls. Fold change column shows the prevalence in migraineurs divided by the prevalence in controls. All fold changes are greater than 1 indicating that migraine is associated with higher multimorbidity compared to controls. Due to high sample size, the difference in prevalence between migraineurs and controls is statistically significant (p < 0.001) for each diagnosisC4C1C2C3C5C6

Paper: PMC6995206
